Source: Rummagene, which extracts columns of genes from supplementary tables. Genes are given as human symbols even where the study used another organism, and not in the table's order.

Genes (28): C1QL2, C1QL3, C1QL4, CITED1, CITED2, CYTH2, EIF4G3, ENOX2, EPHX3, FAM217B, FGFR1, HDGF, IFT46, KCNN4, METTL23, NGF, NHLRC4, NTF3, RASD2, RASL10B, SLC60A2, STARD10, TEAD1, TLE3, TMEM8B, UFSP1, VANGL2, YPEL4
Column: 41467_2022_35595_MOESM6_ESM.xlsx-Ivanov_et_al_un_28-Unnamed_1
Caption: meant to have only new non-AUG proteoforms which have not been described in GENCODE v**3**  Supplementary Data 3

Genes (7): ANKRD42, C1QL1, HELZ2, PTEN, TIAL1, WDR26, ZFP62
Column: 41467_2022_35595_MOESM6_ESM.xlsx-Ivanov_et_al_diff_utr-Unnamed_1
Caption: meant to have only new non-AUG proteoforms which have not been described in GENCODE v**3**  Supplementary Data 3

Genes (24): BAG1, CACNG8, DDX17, EIF4G2, FNDC5, GTF3A, HCK, KCTD11, MYC, NFKBID, NPW, NR1I2, OAZ3, PRPS1L1, R3HCC1, RNF187, SP3, TEAD3, TEAD4, TRPV6, VEGFA, WT1, YPEL1, YPEL2
Column: 41467_2022_35595_MOESM6_ESM.xlsx-Ivanov_et_al_reidentification_o-gene
Caption: meant to have only new non-AUG proteoforms which have not been described in GENCODE v**3**  Supplementary Data 3

Genes (22): ALDOA, BAG6, BANF1, DDX5, FARSA, FXR2, H2AC15, HDGF, HNRNPA0, KAT7, KRT18, NARS1, NME1, PIDD1, PML, PPP1CA, RANBP2, SMARCD2, SWI5, SYAP1, UBE2S, UTP14A
Column: 41467_2022_35595_MOESM6_ESM.xlsx-Overlap_with_Yeom_et_al-Unnamed_1
Caption: meant to have only new non-AUG proteoforms which have not been described in GENCODE v**3**  Supplementary Data 3

Genes (18): BTF3L4, C1QBP, CHTOP, CKB, ENY2, GDI1, GSTO1, HDGF, HNRNPA2B1, LRRC59, NAE1, PDIA6, RPA1, STMN1, THOP1, UBE2M, YWHAE, ZMYM1
Column: 41467_2022_35595_MOESM6_ESM.xlsx-Overlap_with_Van_Damme_et_al-gene
Caption: meant to have only new non-AUG proteoforms which have not been described in GENCODE v**3**  Supplementary Data 3

Genes (121): ACADS, ACSF3, ADGRV1, ALDH3A2, AR, ARL6, ATP2A2, ATP6V1B1, AUTS2, BAG3, BARD1, BBS5, BLM, CD4, CDHR1, CDKN1C, CEP85L, CFTR, CHST6, COL4A1, COL5A1, DHCR7, DHFR, DIAPH1, DNAJC3, DYSF, ENG, ERF, EZH2, FBN1, FIG4, FKBP10, FMR1, FTL, GALC, GALK1, GBA2, GCH1, GDAP1, GJA5, GP1BB, GRN, GYS1, HEXA, HPRT1, HSPB1, IFNGR2, INVS, ITPR1, JAM3, KCNQ1, KCNQ3, KIF11, KIT, LAMC3, LAMP2, LIAS, LPAR6, MAB21L2, MEF2C, MKS1, MPI, MYLK, NAGLU, NCF2, NDE1, NDUFA12, NGLY1, NOTCH1, NPC1, NRXN1, OAT, PAH, PCCB, PCSK9, PDX1, PET100, PHKA2, PKP2, PLN, PMM2, PNKP, POGZ, POLR1C, POMC, POMT2, POPDC1, PRKAG2, PRKN, PROS1, RAD51C, RELN, RYR2, SATB2, SCN4B, SCN5A, SCNN1G, SDHC, SGSH, SH2D1A, SLC17A5, SLC19A2, SLC2A10, SLC35A2, SOX10, SOX2, SPR, STK11, TACR3, TBC1D24, TMEM216, TMPRSS3, TP63, TPM2, TPP1, TUFM, UBA5, VHL, VIPAS39, WNT10A, XIAP
Column: 41467_2022_35595_MOESM12_ESM.xlsx-RiboSET_ext_ClinVar-gene
Caption: (201 variants) with either pathogenic, likely pathogenic or conflicting interpretations of pathogenicity (Supplementary Data **9**)  Supplementary Data 9

Genes (4): ATM, DOCK11, GGT1, MPG
Column: 41467_2022_35595_MOESM7_ESM.xlsx-Sheet1-codon; 41467_2022_35595_MOESM5_ESM.txt--Start_codon_ext
Caption: most frequent non-AUG start in extensions was CUG, followed by GUG and ACG (Fig. **4**)  Supplementary Data 4

Genes (388): AARS1, ACTL6A, ADAM15, ADI1, ADO, ADRM1, AEN, AHCYL1, AK3, ALDH3A2, AMFR, AREG, ARMCX6, ARPC1A, ASF1B, ASPH, ATOX1, ATP1B3, ATP6V0C, AURKAIP1, BAG3, BAG6, BBLN, BCL7C, BLM, BLMH, BRAP, BRD7, BTF3L4, C1GALT1, C1GALT1C1, C1QBP, CAPRIN1, CARD19, CARM1, CARNMT1, CCDC127, CCDC134, CCDC50, CCDC8, CCN2, CCNB1, CCT6A, CD151, CD46, CD59, CD99, CDC34, CDC42SE2, CDC6, CDCA3, CDK2, CDR2, CDV3, CHMP1B, CHMP2B, CHPT1, CHRNA5, CHTOP, CIBAR1, CKB, CLK2, CNOT10, CNP, COPG1, COTL1, COX7C, CRELD2, CRIPT, CTH, CTSZ, CXXC1, CYSTM1, CYTH2, DAPK3, DDIT4, DDX46, DERL1, DESI1, DESI2, DHFR, DHRS7, DHX33, DNAJC3, DNER, DPH5, DUSP5, DUSP6, DYNLL2, EDIL3, EEF1B2, EEIG2, EGLN3, EID2, EIF1, EIF5A2, ENDOG, EPRS1, EREG, ERGIC1, ESCO2, EZR, F2R, F3, FADD, FAM168A, FAM168B, FBXL3, FHIP2A, FKBP1A, FN1, FOS, FOSB, FOSL1, FSTL1, FTL, FXR2, FZD7, G3BP2, GABARAP, GADD45A, GAL, GALE, GCLM, GDI1, GGNBP2, GINS4, GMNN, GNA13, GNAI1, GNPDA2, GNPNAT1, GNS, GORASP2, GOT2, GPRC5A, GPRC5B, GSPT1, GSTO1, H1-10, HAPSTR1, HDGF, HEBP2, HM13, HMGCS1, HMGN1, HNRNPA0, HNRNPA2B1, HNRNPR, HSP90AA1, HSPB1, HSPH1, HYLS1, ID2, IGF2R, IGFBP2, INPP5K, INSL4, INTS10, INTS8, ISG15, JPT1, JUN, KAT7, KCTD3, KCTD9, KDELR3, KDM1A, KDSR, KHDRBS1, KHDRBS3, KIFBP, KLF5, KPNA1, KRABD4, KRTAP2-3, LAMC1, LAMP2, LARS1, LASP1, LMO4, LPP, LRRC59, LRRFIP1, LY6K, LYRM7, MAD1L1, MAD2L2, MAFK, MAGEF1, MAGOHB, MAN2A1, MAPK14, MAPKAPK2, MARCKS, MARVELD1, MCMBP, MED15, METTL15, METTL25B, MFAP1, MFSD12, MOV10, MRFAP1, MRPS7, MTPN, MXD4, NAE1, NAGA, NARS1, NAT14, NCBP1, NDUFA2, NDUFB10, NFKBIZ, NIP7, NMU, NPC1, NPLOC4, NPM1, NPNT, NPTN, NSDHL, NSUN2, NUDC, NUDT21, NXN, OAT, OGA, OGT, OPN3, PA2G4, PARN, PCSK9, PDCD6, PDCD6IP, PDCL, PDIA3, PDIA6, PDXK, PEDS1, PIEZO1, PIM2, PIMREG, PINX1, PLEKHB2, PLPP2, PMAIP1, PNKP, PNPLA2, POGZ, POLD4, POLR1E, PPA1, PPP1CB, PPP1R14B, PPP4R2, PRC1, PRDX5, PRDX6, PRMT7, PRSS8, PSENEN, PSMA7, PSMD13, PTMS, PTN, PTOV1, PTPA, PUS7, RAB14, RAB32, RAB3B, RAD1, RAE1, RBBP4, RBM45, RCL1, RCN1, RDH11, REEP6, RFK, RGS10, RHOB, RHOBTB3, RINT1, RIPK1, RLIM, RMC1, RNF149, RNF167, RPA1, RPS11, RPTOR, RSRC1, RTCB, RUVBL1, S100A10, SAFB, SAP30, SEL1L, SERINC5, SERPINE1, SERTAD3, SFPQ, SH3BP5, SHTN1, SLC17A5, SLC19A2, SLC25A1, SLC25A17, SLC25A32, SLC25A38, SLC25A6, SLC5A6, SMARCA1, SMIM12, SMURF1, SND1, SNRNP25, SNX5, SOX2, SPPL2A, ST13, STK38, STMN1, SUFU, SUPT16H, SUPT4H1, SYAP1, SYNCRIP, TARBP2, TBL3, TCEAL9, TCF7L2, TGFB1, THOP1, TIMP3, TK1, TMEM107, TMEM123, TMEM165, TMEM41B, TMEM9B, TMX3, TNC, TNKS2, TOMM20, TOP1, TPBG, TRIP13, TRMT10C, TRMT6, TSN, TSPAN13, TWF2, TXNDC9, TXNL4A, UBA5, UBALD2, UBE2D2, UBE2G1, UBE2J2, UBE2M, UBE2Z, UBTD2, UCK2, UFD1, UGCG, USP14, USP19, VASN, VMA21, VMP1, YARS1, YBX1, YBX3, YWHAE, ZFPL1, ZIC2, ZMYM1, ZMYND19, ZNF316, ZNF384, ZNF428, ZNF622, ZNF629, ZSWIM7
Column: 41467_2022_35595_MOESM7_ESM.xlsx-Sheet1-gene; 41467_2022_35595_MOESM4_ESM.xlsx-B_RiboSET-gene; 41467_2022_35595_MOESM4_ESM.xlsx-Sheet1-gene
Caption: most frequent non-AUG start in extensions was CUG, followed by GUG and ACG (Fig. **4**)  Supplementary Data 4

Genes (13): CCDC8, CHRNA5, DNER, ENDOG, INSL4, MARVELD1, METTL25B, MFSD12, PLEKHB2, SLC25A1, SLC25A32, STK38, THOP1
Column: 41467_2022_35595_MOESM10_ESM.xlsx-Sheet1-gene
Caption: initiation according to their Ribo-seq profiles (Fig. 5, Supplementary Figs. 11, 12, Supplementary Data **7**)  Supplementary Data 7

Genes (56): ACTL10, ADCY5, ALDH3B2, C1QL2, C1QL3, CACNG8, CCDC8, CYTH2, DLG3, ENY2, FBXW7, FEM1B, FXR2, GLOD4, GLTP, H1-10, HELZ2, HES3, HNRNPA0, HOXB5, IFFO2, KIAA0930, MAB21L1, MAB21L2, MAF, MAP3K19, MAP3K5, MARCKS, MIB1, NAV2, NRXN1, OAZ3, PABPC1L2A, PABPC1L2B, PELI2, PLEKHG3, POMZP3, RANBP1, RERE, RIMS4, RPTOR, SFPQ, SLC35G5, SLC4A4, SLC6A1, SMAD7, SOX10, SULT1A1, TAF12, TNFAIP1, TRPC1, UBE2A, USP27X, VANGL2, WWC3, ZBTB47
Column: 41467_2022_35595_MOESM4_ESM.xlsx-A_PhyloSET-gene
Caption: specific locations of start codons. The final set of candidates (PhyloSET, see Supplementary Data **1A**)  Supplementary Data 1

Genes (377): ABHD16A, ABLIM1, ABR, ABTB3, ACOT11, ACP2, ACSS1, ACTN3, ACYP2, ADCYAP1R1, ADGRB2, AFAP1L2, AHCYL2, AK1, ALDH3A1, ALOX5, ALPK2, AMPH, ANKFY1, ANKRD29, ANKRD34A, ANKRD45, ANO6, APLP1, APOM, APPL2, ARAP1, ARHGAP22, ARHGAP28, ASGR1, ATG10, ATP11C, ATP5MJ, ATXN10, B3GAT2, B3GNT4, BCAS4, BCAT1, BCKDHA, BCL6B, BCOR, BEND5, BMP5, BNC1, C11orf65, C1QTNF1, C1R, C1orf226, C3orf18, C9, CACNB3, CACNG7, CALML4, CAMKK2, CAPZB, CASP7, CCL28, CD200, CD302, CEMIP, CENPP, CFAP251, CFAP45, CFAP91, CIRBP, CITED2, CLDN10, CLN5, CMIP, COL9A2, COX7A1, CPM, CRADD, CRB2, CREG2, CRY2, CTHRC1, CUL2, CX3CL1, DAB2IP, DBNDD1, DBNDD2, DDX49, DEPDC7, DES, DLX6, DMD, DNAJA4, DNAJC6, DNMT3B, DNPEP, DPF3, DPY19L1, ECE1, EEF1AKMT3, EEF1D, EFCAB10, EHD1, EHF, EIF3H, ELAVL2, ELF3, ELMO3, EML2, EPB41L4A, EPHA8, EPS8L1, ETV2, EZHIP, FABP6, FAM107B, FAM120B, FAM161A, FARSA, FBXO25, FCSK, FGF11, FLT4, FOLR1, FRMD4B, FRY, FXYD1, FYB1, GABRG2, GATAD2A, GLS2, GNA12, GNAS, GNG2, GPM6B, GPR143, GPR146, GPR75-ASB3, GRAMD1B, GRB7, GRHL1, GRIK2, GSN, GTPBP3, HAS3, HCFC2, HIPK1, HMX3, HNMT, HSD17B1, HSPA2, HSPA8, HSPB7, IFITM10, IL1RAP, IL1RN, ITGAV, KIAA1671, KIFC3, KLRG2, LCN2, LCTL, LEPROTL1, LFNG, LHX2, LIMCH1, LIMS2, LIPE, LKAAEAR1, LMX1A, LNX1, LOXL3, LRMDA, LRRC27, LTA4H, LTBR, LY6G5B, MACF1, MAGI2, MCF2L, MGAT5B, MNX1, MOB2, MOB3C, MOCS1, MOCS2, MRTFB, MSRA, MTLN, MTSS1, MTUS1, MYLK3, NANOS1, NBL1, NDEL1, NDRG4, NEDD4L, NEK6, NELL2, NFIB, NFIX, NFKBIB, NGEF, NIPAL1, NIPAL4, NPFFR2, NPL, NPM2, NPPB, NPY, NR1H2, NRG1, NRN1L, NSMAF, NTNG1, NUDT16, NYAP2, OSBP2, PADI2, PALM2AKAP2, PARD6A, PARP3, PARVA, PARVB, PATJ, PCDH20, PCMTD1, PDXDC1, PDZK1IP1, PDZRN3, PGAM2, PHACTR1, PHF19, PIAS1, PIGQ, PITPNM3, PLD5, PLEC, PLEKHB1, PLEKHG5, PLEKHG6, PLOD2, PNCK, POGLUT3, PPARGC1B, PPM1A, PPM1J, PPP1R12C, PPP2R2B, PPP2R3A, PPP3R1, PRDM15, PRIMA1, PRKRIP1, PRODH, PRR19, PRXL2A, PSD3, PSTPIP1, PTGS1, PTPN7, PYM1, RAB11FIP3, RAB37, RAB3IL1, RAI14, RALGDS, RAP1GAP2, RBAK, RCAN2, RFTN1, RGMA, RGS3, RGS4, RGS7, RIPOR1, RMDN2, RNF135, RNF14, RNLS, SBSN, SCN1B, SEL1L3, SELPLG, SEMA4A, SERAC1, SERPINA5, SERPINB2, SEZ6, SFRP5, SLA, SLAIN1, SLC12A4, SLC19A1, SLC25A24, SLC27A3, SLC2A4, SLC30A4, SLC35E2B, SLC39A13, SLC43A2, SLC44A5, SLC45A4, SLC4A7, SLC61A1, SLC6A11, SMAP2, SMARCA2, SMIM24, SMTN, SNCB, SNRNP40, SNX29, SORBS2, SPATA20, SPRED3, SRGAP2, SRI, SSH1, ST20-MTHFS, ST3GAL4, STARD8, STAT4, STRA6, STS, STXBP6, SUCO, SUMF2, SYNE3, TACC1, TAX1BP1, TBC1D14, TBC1D16, TBCK, TBL2, TCEAL4, TCF4, TCTN3, TECR, TFR2, TIMM50, TLE3, TMC4, TMEFF2, TMEM139, TMEM94, TMTC2, TNS1, TOX3, TPPP3, TRAK1, TRANK1, TREX1, TRIM7, TSHZ2, TSPAN4, TTC39A, TTLL11, TUB, TXNRD2, UBE2Q2, UNC13A, USP31, VBP1, VSNL1, WDR36, WDR90, WIPI2, WWTR1, YJEFN3, YPEL3, ZC3H12C, ZEB2, ZFP37, ZNF106, ZNF438, ZNF470, ZNF570, ZNF574, ZNF708, ZNF766, ZP3
Column: 41467_2022_35595_MOESM4_ESM.xlsx-C_UntranslSET-gene
Caption: specific locations of start codons. The final set of candidates (PhyloSET, see Supplementary Data **1A**)  Supplementary Data 1

Genes (39): ADCY5, CCDC8, CYTH2, DLG3, ENY2, FBXW7, FEM1B, FXR2, GLOD4, GLTP, H1-10, HES3, HNRNPA0, HOXB5, IFFO2, KIAA0930, MAB21L1, MAB21L2, MAP3K5, MARCKS, MIB1, NAV2, NRXN1, OAZ3, PELI2, PLEKHG3, POMZP3, RANBP1, RIMS4, RPTOR, SFPQ, SMAD7, SOX10, TNFAIP1, TRPC1, UBE2A, USP27X, WWC3, ZBTB47
Column: 41467_2022_35595_MOESM9_ESM.xlsx-PhyloSET_HPA-gene
Caption: for genes in RiboSET or PhyloSET (and RiboSET_ext) in comparison to UntranslSET (Supplementary Data **6**)  Supplementary Data 6

Genes (318): AARS1, ACTL6A, ADI1, ADRM1, AEN, AHCYL1, AK3, AMFR, AP3S1, AREG, ARMCX6, ARPC1A, ASF1B, ASPH, ATOX1, ATP1B3, ATP6V0C, AURKAIP1, BAG3, BAG6, BBLN, BCL7C, BLM, BLMH, BRAP, BRD7, BTF3L4, C1GALT1, C1GALT1C1, C1QBP, CAPRIN1, CARD19, CARM1, CCDC127, CCDC50, CCDC8, CCN2, CCNB1, CCT6A, CD46, CD99, CDC34, CDC6, CDCA3, CDK2, CDR2, CDV3, CHMP1B, CHMP2B, CHPT1, CHRNA5, CHTOP, CKB, CLK2, CNOT10, CNP, COPG1, COTL1, CRIPT, CTSZ, CXXC1, CYTH2, DAPK3, DDIT4, DDX46, DERL1, DESI1, DESI2, DHFR, DHRS7, DHX33, DNAJC3, DPH5, DUSP6, EEF1B2, EEIG2, EGLN3, EID2, EIF5A2, EPRS1, EREG, ERGIC1, ESCO2, EZR, F3, FADD, FAM168A, FBXL3, FHIP2A, FOS, FOSB, FOSL1, FSTL1, FTL, FXR2, FZD7, G3BP2, GABARAP, GADD45A, GAL, GALE, GCLM, GDI1, GGNBP2, GINS4, GMNN, GNA13, GNAI1, GNPDA2, GORASP2, GPRC5A, GPRC5B, GSPT1, GSTO1, H1-10, HAPSTR1, HDGF, HM13, HMGCS1, HMGN1, HNRNPA0, HNRNPA2B1, HNRNPR, HSP90AA1, HSPB1, HSPH1, HYLS1, ID2, IGF2R, IGFBP2, INSL4, INTS10, INTS8, JUN, KAT7, KCTD3, KCTD9, KDELR3, KDM1A, KHDRBS1, KHDRBS3, KLF5, KPNA1, KRABD4, LAMC1, LAMP2, LARS1, LASP1, LMO4, LPP, LRRC59, LRRFIP1, LY6K, MAD1L1, MAD2L2, MAFK, MAGEF1, MAN2A1, MAPK14, MAPKAPK2, MARCKS, MCMBP, MED15, METTL15, METTL25B, MFAP1, MFSD12, MOV10, MRFAP1, MRPS7, MTPN, MXD4, NAE1, NARS1, NAT14, NCBP1, NFKBIZ, NIP7, NPC1, NPLOC4, NPM1, NPNT, NPTN, NSDHL, NSUN2, NUDC, NUDT21, NXN, OAT, OGA, OGT, OPN3, PA2G4, PARN, PDCD6, PDCD6IP, PDCL, PDIA3, PDIA6, PDXK, PEDS1, PIM2, PINX1, PLPP2, PNKP, PNPLA2, POGZ, POLD4, POLR1E, PPA1, PPP1CB, PPP4R2, PRC1, PRDX5, PRDX6, PRMT7, PSMD13, PTMS, PTN, PTOV1, PTPA, PUS7, RAB14, RAB32, RAB3B, RAD1, RAE1, RBBP4, RBM45, RCL1, RCN1, REEP6, RFK, RGS10, RINT1, RIPK1, RLIM, RNF149, RNF167, RPA1, RPS11, RPTOR, RSRC1, RTCB, RUVBL1, S100A10, SAFB, SAP30, SERINC5, SERPINE1, SERTAD3, SFPQ, SH3BP5, SHTN1, SLC17A5, SLC19A2, SLC25A17, SLC25A32, SLC25A6, SLC5A6, SMARCA1, SMIM12, SMURF1, SND1, SNRNP25, SNX5, SOX2, SPPL2A, ST13, STK38, STMN1, SUFU, SUPT16H, SUPT4H1, SYAP1, SYNCRIP, TARBP2, TBL3, TCEAL9, TCF7L2, TGFB1, THOP1, TMEM107, TMEM123, TMEM165, TMEM41B, TNKS2, TOMM20, TOP1, TPBG, TRIP13, TRMT10C, TRMT6, TSN, TSPAN13, TXNDC9, TXNL4A, UBA5, UBE2D2, UBE2G1, UBE2M, UBE2Z, UCK2, USP14, VASN, VMP1, YARS1, YBX1, YBX3, YWHAE, ZFPL1, ZIC2, ZMYM1, ZMYND19, ZNF384, ZNF428, ZNF622, ZNF629
Column: 41467_2022_35595_MOESM9_ESM.xlsx-RiboSET_HPA-gene
Caption: for genes in RiboSET or PhyloSET (and RiboSET_ext) in comparison to UntranslSET (Supplementary Data **6**)  Supplementary Data 6

Paper: PMC9789052 (part 1 of 3)
